Paper: PMC7563049
Source: Rummagene, which extracts columns of genes from supplementary tables. Genes are given as human symbols even where the study used another organism, and not in the table's order.

Column: 8881021.f2.docx-0-Gene_Symbol; 8881021.f2.docx-0-mRNA_Accession
Caption: Table 1:The differentially expressed genes in KDM3B overexpressed SCAPs compared with control group  Click here for additional data file
Genes (145): LAMA4, FOSL1, EDNRB, TAP2, TLR3, AGRN, SERPINF1, DEPTOR, SEMA3A, IL7R, DDX60, DTX3L, POLR3GL, NUPR1, SELENOP, SNED1, THBS2, IFIT1, PNPT1, OAS2, SAT2, FJX1, RPS12, MFAP4, MX1, RSAD2, ZNFX1, IFI30, ITGA3, SLC2A1, MMP3, CYGB, NAV3, TRIM22, STAT1, IFIT3, LHX8, SAMD9L, DUSP6, SAMHD1, PLAU, CCN2, IFIH1, MX2, TMEM119, ASNS, ITGA8, PLAT, DDX60L, PARP9, GPX3, ID2, PPRC1, CTSK, GPNMB, OAS3, SLC16A6, SLC14A1, SERINC2, USP53, VAT1L, XAF1, STC1, SLC43A3, SHFL, FGF5, PENK, RIGI, ARHGEF19, CMPK2, POSTN, USP18, CXCL12, DDAH1, SEMA7A, SP110, KRTAP1-5, UBA7, RNF152, BCL2L1, TRIM21, AMPH, PARP14, SESN3, ITGA2, CLDN11, RBP1, COX7B, MYADM, EVI2B, ID3, TSC22D3, OASL, CCND1, GMPR, DCBLD2, CHRNA1, WDR27, C5AR2, NPAS2, SAT1, TGM2, PARP12, MGLL, IFI44, TM4SF1, CNIH3, OMD, PCMTD1, SNCAIP, OAS1, ANGPTL4, MYD88, VCAM1, SLC8A1, ITGB8, DEPP1, IFIT2, RGMB, CLDN1, DIO2, HSD17B14, PSAT1, IFI27, BST2, RPS13, PDCD1LG2, SERPINE1, KLHL24, LUM, EIF2AK2, COL3A1, MYPN, NCEH1, IFI44L, SAMD9, MET, TRIM14, SPRY4, ANKRD1, ISG15, SLC15A3, HERC6, SERPINA3, FGF7

Column: 8881021.f5.xls-sheet-Supplementary_Table_4_The_12_core_genes_enriched_by_signal-net_in_KDM3B_over-expressed_SCAPs
Caption: Table 4:The 12 core genes enriched by signal-net in KDM3B over-expressed SCAPs  Click here for additional data file
Genes (12): CLDN11, MYD88, FGF5, CCND1, STAT1, SERPINE1, PLAU, PLAT, RIGI, MET, CLDN1, ISG15
